Source: Rummagene, which extracts columns of genes from supplementary tables. Genes are given as human symbols even where the study used another organism, and not in the table's order.

Genes (13): NTRK3, CRABP1, ZNF239, NEURL1, STON2, MPP2, PI3, REPS2, DPAGT1, RBM24, SBSN, CDH22, CYP2B6
Column: jci-133-164428-s081.xlsx-Fig_S1b-Unnamed_0
Caption: Supporting data values

Paper: PMC10348774
